Paper: PMC10088233
Source: Rummagene, which extracts columns of genes from supplementary tables. Genes are given as human symbols even where the study used another organism, and not in the table's order.

Column: 12903_2023_2836_MOESM1_ESM.docx-0-Gene
Caption: system (Applied Biosystems). Primers used in the study were listed in the Additional file **1**  Additional file 1. Supplementary metarials
Genes (18): ALKBH5, BGLAP, DSPP, FTO, GAPDH, GDF6, MAML3, METTL14, METTL3, OXCT2, RAB40A, RUNX2, STC1, UFL1, ZNF14, ZNF441, ZNF547, ZNF804A
